Paper: PMC6575629
Gene lists read by software from the paper's tables and supplementary files (Rummagene). Names were converted to human gene symbols, whatever the organism studied; row order is not kept.

Column: pnas.1821076116.sd01.xlsx-Sheet1-Gene_ID
Genes (1689): AAAS, AARS1, ABCA1, ABCB6, ABCB7, ABCC1, ABCC3, ABCC4, ABCD3, ABCE1, ABCF1, ABCF3, ABR, ACAA1, ACAA2, ACACA, ACAD11, ACADM, ACADSB, ACADVL, ACAT1, ACE2, ACLY, ACO1, ACO2, ACOT13, ACOT9, ACOX1, ACOX3, ACP6, ACSL1, ACSL3, ACSL4, ACSS2, ACTB, ACTC1, ACTG1, ACTN1, ACTN4, ACTR1A, ACTR2, ACTR3, ADAM10, ADAM17, ADAR, ADGRG1, ADRM1, ADSS2, AFDN, AFG3L2, AGFG1, AGK, AGO2, AGPAT1, AGPAT4, AGPS, AGRN, AHCY, AHCYL1, AHNAK, AHR, AHSA1, AIFM1, AIMP1, AIMP2, AKAP13, AKAP8L, AKR7A2, ALB, ALDH16A1, ALDH18A1, ALDH1A1, ALDH1L2, ALDH6A1, ALDH7A1, ALDH9A1, ALDOB, ALDOC, ALG13, ALS2CL, ANK3, ANKFY1, ANKRD17, ANO6, ANXA1, ANXA10, ANXA11, ANXA13, ANXA2, ANXA4, ANXA5, ANXA7, AP1B1, AP1G1, AP1G2, AP1M1, AP1M2, AP2A1, AP2A2, AP2B1, AP2M1, AP3B1, AP3D1, AP3M1, API5, APMAP, APPL1, ARAF, ARCN1, ARF1, ARF4, ARF6, ARFGEF1, ARFIP1, ARGLU1, ARHGAP31, ARHGDIA, ARHGEF18, ARHGEF2, ARHGEF28, ARHGEF5, ARHGEF7, ARL1, ARL8B, ARPC1B, ARPC4, ASCC3, ASMTL, ASNS, ASPH, ATAD3A, ATG3, ATG4B, ATL2, ATL3, ATP11C, ATP13A1, ATP13A3, ATP1A1, ATP1A2, ATP1B1, ATP1B3, ATP2A2, ATP2B1, ATP2B4, ATP5F1A, ATP5F1B, ATP5PB, ATP5PO, ATP6V0A1, ATP6V0D1, ATP6V1A, ATP6V1B1, ATP6V1B2, ATP6V1H, ATRN, ATXN2, ATXN2L, AUP1, BABAM2, BBS9, BCAM, BCAP31, BCAT1, BCKDHB, BCKDK, BIRC6, BLVRA, BSG, BST1, BTAF1, BUB3, BZW2, C1QBP, C2CD5, CA12, CA14, CAD, CADM1, CALR, CALU, CAMK2D, CAMSAP1, CAMSAP2, CAND1, CANX, CAP1, CAPG, CAPN1, CAPN2, CAPN5, CAPZA2, CAPZB, CARD6, CARM1, CARMIL1, CASK, CAT, CAV1, CAVIN1, CCAR2, CCT2, CCT3, CCT4, CCT5, CCT6A, CCT8, CD109, CD151, CD276, CD302, CD44, CD59, CD81, CD82, CD9, CDC42, CDC42BPB, CDC42BPG, CDC50A, CDCP1, CDH1, CDH16, CDH17, CDH3, CDH6, CDK1, CDK5, CDK6, CDKL3, CDKN2AIP, CDS2, CEACAM1, CELSR1, CELSR2, CEMIP2, CENPE, CEP170, CEP170B, CEP55, CEP72, CEPT1, CERS5, CFL1, CHD8, CHEK1, CHST4, CIT, CKAP4, CKAP5, CLDN1, CLDN2, CLDN4, CLIC1, CLIC2, CLINT1, CLPTM1, CLPX, CLSTN1, CLTA, CLTC, CLTCL1, CLU, CLUH, CMAS, CMPK1, CMTR1, CNBP, CNDP2, CNN3, CNNM3, CNNM4, CNOT1, CNOT3, CNOT7, CNP, COG7, COL17A1, COMT, COPA, COPB1, COPB2, COPE, COPG1, COPG2, COPS2, COPS3, COPS4, COPS5, COQ10B, CORO1B, CORO1C, CP, CPEB4, CPM, CPNE1, CPNE3, CPSF6, CPT1A, CRIP2, CRYAB, CRYM, CS, CSDE1, CSE1L, CSNK1A1, CSNK1D, CSNK2A1, CSRP1, CSTB, CSTF1, CTBP2, CTDP1, CTNNA1, CTNNB1, CTNND1, CTPS1, CTPS2, CTSD, CTTNBP2, CUL1, CUL2, CUL3, CUL4A, CUL4B, CXADR, CYB5R3, CYBRD1, CYC1, CYFIP1, CYFIP2, CYP1B1, CYP20A1, CYP2S1, CYP4X1, CYP51A1, CYRIB, DAG1, DAP3, DARS1, DAZAP1, DBNL, DBT, DCAF1, DCAF7, DCBLD2, DCTN1, DCTN2, DDB1, DDOST, DDR1, DDX1, DDX17, DDX19A, DDX39A, DDX39B, DDX3X, DDX41, DDX47, DDX5, DDX6, DENND10, DENND3, DERL1, DGAT1, DGCR8, DGKA, DHCR7, DHRS4, DHRS7, DHRS7B, DHX15, DHX38, DHX40, DHX57, DHX9, DIAPH1, DIAPH2, DICER1, DIS3, DLAT, DLD, DLG5, DLST, DNAAF5, DNAH9, DNAJA1, DNAJA2, DNAJC10, DNAJC11, DNAJC13, DNAJC7, DNASE1L1, DNM1L, DNM2, DNMT1, DNPEP, DOCK5, DOCK6, DOCK7, DOLPP1, DPM1, DPP3, DPP9, DPYSL2, DPYSL3, DRG1, DRG2, DSC2, DSC3, DSG2, DST, DTX2, DYM, DYNC1H1, DYNC1LI2, DYNLL1, DYRK1A, EBP, ECHS1, ECI2, ECPAS, EDC3, EDC4, EDIL3, EEF1A1, EEF1D, EEF1G, EEF2, EEFSEC, EFNB1, EFR3A, EFTUD2, EGFL7, EGFR, EHD1, EHD2, EHD4, EHHADH, EIF2AK2, EIF2B1, EIF2B2, EIF2B3, EIF2B4, EIF2B5, EIF2D, EIF2S1, EIF2S2, EIF2S3, EIF3A, EIF3B, EIF3C, EIF3D, EIF3E, EIF3F, EIF3G, EIF3H, EIF3I, EIF3L, EIF3M, EIF4A1, EIF4A3, EIF4B, EIF4E, EIF4G1, EIF4G2, EIF4G3, EIF5, EIF5A, EIF6, ELMO3, ELP3, EMC1, EML4, ENDOD1, ENO1, ENO2, ENPEP, ENTPD3, EPCAM, EPG5, EPHA1, EPHA2, EPHB2, EPHB4, EPM2AIP1, EPRS1, EPS8, EPS8L1, EPS8L2, ERAP1, ERBB2, ERBB3, ERGIC2, ERLEC1, ERLIN2, ERMP1, ERO1A, ESYT1, ESYT2, ETF1, ETFA, ETFB, ETNK1, ETV6, EWSR1, EXD2, EXOC1, EXOC2, EXOC4, EXOC5, EXOC6B, EXOC7, EXOC8, EZR, F11R, FAF2, FAM114A2, FAM120A, FAM234A, FAM3A, FAM91A1, FANCD2, FARP1, FARSA, FARSB, FASN, FASTKD4, FAT1, FBL, FBXO21, FBXO6, FBXO7, FBXW11, FCSK, FDFT1, FDPS, FERMT2, FH, FKBP10, FKBP4, FKBP8, FLAD1, FLII, FLNA, FLNB, FLOT1, FLOT2, FLRT2, FLRT3, FLVCR1, FMR1, FN1, FOCAD, FOLR2, FRMD4B, FUS, FXR1, FZD6, G3BP2, G6PC3, G6PD, GALK1, GALK2, GANAB, GAPDH, GAPVD1, GBF1, GCAT, GCKR, GCLC, GCLM, GCN1, GDI2, GEMIN4, GEMIN5, GFPT1, GGCX, GIGYF2, GK, GLG1, GLUD1, GMDS, GMPS, GNAI2, GNAI3, GNAS, GNB1, GNB2, GNL1, GOLGA4, GOLT1B, GOT2, GPC1, GPD2, GPHN, GPI, GPRC5A, GPS1, GRWD1, GSDMD, GSK3B, GSN, GSPT1, GSR, GSTO1, GTF2I, H3-4, HACD3, HACL2, HADH, HADHA, HADHB, HAT1, HAUS3, HAVCR1, HDAC10, HDAC2, HDAC6, HDHD5, HDLBP, HEATR3, HEATR5A, HEATR5B, HECTD1, HECTD4, HELZ2, HEPH, HERC2, HERC4, HGH1, HIP1R, HK1, HK2, HLTF, HM13, HMGCS1, HMOX2, HNF1B, HNRNPA1, HNRNPA2B1, HNRNPD, HNRNPF, HNRNPH1, HNRNPH2, HNRNPLL, HNRNPM, HNRNPU, HNRNPUL1, HPRT1, HSD17B10, HSD17B12, HSD17B4, HSDL1, HSDL2, HSP90AA1, HSP90AB1, HSP90B1, HSPA4, HSPA5, HSPA8, HSPA9, HSPB1, HSPBP1, HSPD1, HSPG2, HSPH1, HTRA1, HTT, HUWE1, HYOU1, IARS1, IARS2, IBTK, ICAM1, IDH2, IDH3B, IDH3G, IDI1, IGF1R, IGF2BP1, IGF2BP3, IGFBP7, IGSF3, IGSF5, IKBKB, ILF2, ILK, IMMT, IMPDH2, INF2, INPP5K, IPO11, IPO4, IPO5, IPO7, IPO8, IPO9, IQGAP1, IRF3, ITCH, ITGA1, ITGA2, ITGA3, ITGA6, ITGAV, ITGB1, ITGB3, ITGB6, ITGB8, ITPR3, ITPRID2, ITPRIP, JUP, KARS1, KATNAL2, KCMF1, KCTD14, KDELR2, KHSRP, KIAA1217, KIDINS220, KIF13B, KIF15, KIF1C, KIF23, KIF2A, KIF5B, KIRREL1, KLHL22, KNTC1, KPNA2, KPNA4, KPNA6, KPNB1, KRT18, KRT9, KTN1, L1CAM, LACTB2, LAD1, LAMA3, LAMB1, LAMB3, LAMC1, LAMC2, LANCL1, LAP3, LARP1, LARP4, LARS1, LASP1, LBR, LDHA, LDHB, LGALS3, LGALS3BP, LGALS9, LIG3, LLGL1, LLGL2, LMAN2, LMF2, LMNA, LMO7, LNPEP, LOC102724594, LONP1, LONP2, LOXL2, LPCAT3, LRBA, LRCH3, LRPAP1, LRPPRC, LRRC41, LRRC47, LRRC59, LRRC8A, LRRC8D, LRRFIP2, LSM14A, LSR, LSS, LTA4H, LTN1, LUC7L2, LUZP1, LYPLA2, MACC1, MAGED2, MAGT1, MAIP1, MAP2K1, MAP2K2, MAP2K3, MAP4, MAP4K4, MAP7, MAPK1, MAPK8, MARK3, MAT2A, MAVS, MCCC1, MCCC2, MCM2, MCM3, MCM4, MCM5, MCM6, MCM7, MCU, MDH1, MDH2, ME1, MED23, MEMO1, MEPCE, MET, METTL13, MFGE8, MFSD6, MGAT4B, MGRN1, MGST1, MGST3, MIA3, MIB1, MICAL1, MICU1, MICU2, MINK1, MIOS, MKRN2, MLF2, MLYCD, MMP15, MMS19, MNDA, MOB1A, MOCS3, MOGS, MON2, MOV10, MPDU1, MPST, MPZL1, MROH1, MRPL1, MRPL15, MRPL44, MRPS11, MRPS25, MRPS27, MRPS30, MRPS31, MRPS34, MRPS35, MRPS5, MRPS9, MSH2, MSH3, MSH6, MSLN, MSMO1, MSN, MST1R, MSTO1, MT-ATP6, MT-CO2, MT-ND4, MTCH2, MTCL1, MTHFD1, MTHFD1L, MTOR, MTREX, MTUS1, MTX1, MUC1, MVP, MYBBP1A, MYH10, MYH11, MYH14, MYH9, MYL1, MYL12B, MYL3, MYLK, MYO18A, MYO19, MYO1C, MYO1D, MYO1E, MYO5A, MYO5B, MYO6, MYO9A, MYO9B, MYOF, NAA15, NAA25, NAE1, NAMPT, NAPA, NARS1, NBAS, NBEAL2, NCAPD2, NCAPG, NCAPH, NCBP1, NCKAP1, NCLN, NCOR2, NCSTN, NDRG1, NDRG3, NDUFA10, NDUFA12, NDUFA9, NDUFB9, NDUFS1, NDUFS2, NDUFS3, NDUFV1, NECTIN2, NECTIN4, NEDD4L, NEK9, NELFB, NEO1, NF1, NFIB, NFS1, NHERF1, NHLRC2, NHS, NIBAN2, NIPSNAP1, NIPSNAP2, NLRX1, NME1, NNT, NOB1, NOC2L, NONO, NOP2, NOTCH2, NPC1, NPC1L1, NPEPPS, NPM1, NPTN, NQO1, NSDHL, NSF, NSUN2, NSUN5, NT5C2, NT5C3B, NT5DC2, NUCLEOLIN, NUDCD1, NUDT21, NUFIP2, NUP155, NUP160, NUP188, NUP205, NUP54, NUP58, NUP62, NUP88, NUP93, OAT, OGA, OLA1, OSBPL3, OSMR, OTUB1, OXCT1, OXSR1, P4HA1, P4HA2, P4HB, PABPC1, PAFAH1B3, PAICS, PAN2, PANK4, PAPSS1, PARL, PARP1, PARP2, PBDC1, PC, PCBP1, PCBP2, PCCA, PCCB, PCDH1, PCK2, PCM1, PCMT1, PCMTD2, PCNA, PCNT, PCYOX1, PDCD6, PDCD6IP, PDCD7, PDE12, PDHB, PDIA3, PDIA4, PDIA6, PDLIM5, PDS5A, PDS5B, PEBP1, PES1, PEX5, PFAS, PFKL, PFKM, PFKP, PGAM1, PGAM4, PGAM5, PGAP1, PGD, PGK1, PGM3, PGP, PGPEP1, PHB1, PHB2, PHF6, PHGDH, PI4KA, PICALM, PIEZO1, PIGK, PIGO, PIGR, PIGS, PIGT, PIK3AP1, PIK3C2A, PIK3R4, PIR, PITRM1, PKM, PKN2, PKP2, PKP3, PKP4, PLAA, PLCD1, PLEKHA1, PLEKHA5, PLEKHA6, PLOD2, PLS3, PLXNA1, PLXNA2, PLXNB1, PLXNB2, PLXNB3, PMPCA, PMPCB, PNP, PNPLA6, PODXL, POLA1, POLD1, POLD2, POLDIP2, POLR2B, POLRMT, PON2, PPA1, PPA2, PPAT, PPFIBP1, PPIB, PPL, PPM1G, PPOX, PPP1CB, PPP1R12A, PPP1R21, PPP2CB, PPP2R1A, PPP2R1B, PPP2R2A, PPP6R3, PRDX1, PRDX2, PRDX3, PRDX4, PRDX6, PREB, PREP, PRKAA1, PRKACA, PRKACB, PRKCI, PRKCSH, PRKD2, PRMT1, PRMT5, PRMT7, PRMT9, PROM2, PRPF8, PRPS1, PRPS2, PRPSAP1, PRRC2A, PRRC2B, PRRC2C, PRXL2A, PSIP1, PSMA3, PSMA5, PSMA6, PSMA7, PSMA8, PSMB1, PSMB2, PSMB3, PSMC1, PSMC2, PSMC3, PSMC4, PSMC5, PSMC6, PSMD1, PSMD11, PSMD12, PSMD13, PSMD14, PSMD2, PSMD3, PSMD4, PSMD5, PSMD6, PSMD7, PSMD8, PSME2, PSME4, PSMG1, PTBP1, PTCD3, PTGFRN, PTGIS, PTGR1, PTK2, PTK7, PTPN23, PTPRA, PTPRF, PTPRJ, PTPRM, PUM1, PVR, PWP1, PXMP4, PYCR1, PYCR2, PYGB, QNG1, RAB10, RAB11A, RAB14, RAB1A, RAB1B, RAB25, RAB3GAP1, RAB3GAP2, RAB5A, RAB5B, RAB5C, RAB6A, RAB6B, RAB7A, RABGAP1, RAC1, RACK1, RAE1, RALGAPB, RAN, RAP1A, RAPH1, RARS1, RARS2, RASA4B, RASAL1, RASAL2, RB1CC1, RBBP7, RBM14, RBM39, RBM47, RCC2, RCN2, RECQL, REL, RFC3, RFC5, RHBDF2, RHOA, RHOT1, RHPN2, RICTOR, RIOK1, RIOX2, RIPK1, RNF20, RNF31, RNH1, RNPEP, RO60, ROCK1, ROCK2, RPA1, RPAP1, RPL10A, RPL10L, RPL11, RPL12, RPL13, RPL13A, RPL14, RPL15, RPL18, RPL18A, RPL19, RPL21, RPL22, RPL23, RPL24, RPL26, RPL27, RPL27A, RPL28, RPL3, RPL30, RPL32, RPL34, RPL35, RPL35A, RPL37A, RPL39, RPL5, RPL6, RPL7, RPL7A, RPL8, RPL9, RPLP0, RPN1, RPN2, RPS10, RPS11, RPS12, RPS14, RPS15A, RPS16, RPS17, RPS18, RPS19, RPS2, RPS20, RPS23, RPS25, RPS27, RPS27A, RPS3, RPS3A, RPS4X, RPS5, RPS6, RPS6KA3, RPS7, RPS8, RPS9, RPSA, RPTOR, RRBP1, RRM1, RRP12, RTCA, RTCB, RTN3, RTN4, RUVBL1, RUVBL2, S100A10, S100A11, S100A4, S100A6, SACK1B, SACK1F, SACK1H, SACM1L, SAE1, SAMD9L, SAMHD1, SAMM50, SARAF, SART3, SCARB1, SCCPDH, SCD, SCFD1, SCFD2, SCRIB, SCYL1, SCYL2, SDC1, SDC4, SDHA, SDHB, SEC13, SEC16A, SEC22B, SEC23A, SEC23B, SEC23IP, SEC24B, SEC24C, SEC24D, SEC31A, SEC61A1, SEC61B, SEC62, SEL1L, SEMA4B, SEMA4D, SEMA4G, SEPTIN7, SEPTIN9, SERBP1, SERPINB1, SERPINB5, SERPINB6, SERPINH1, SF1, SF3B1, SF3B3, SFN, SFPQ, SFXN1, SFXN3, SGPL1, SHMT1, SIPA1L1, SIRAL2, SKIC2, SKIC3, SLC12A2, SLC12A6, SLC12A7, SLC16A1, SLC16A3, SLC16A7, SLC19A1, SLC1A1, SLC1A3, SLC1A4, SLC1A5, SLC23A2, SLC25A1, SLC25A11, SLC25A12, SLC25A13, SLC25A18, SLC25A24, SLC25A3, SLC25A4, SLC25A5, SLC25A6, SLC26A2, SLC27A4, SLC2A1, SLC30A1, SLC33A1, SLC35A1, SLC37A2, SLC39A10, SLC39A4, SLC39A6, SLC3A2, SLC44A1, SLC44A2, SLC44A4, SLC4A11, SLC4A2, SLC4A7, SLC4A8, SLC5A3, SLC5A6, SLC6A11, SLC6A6, SLC75A1, SLC7A1, SLC7A11, SLC7A5, SLC9A1, SLITRK4, SMAD2, SMC1A, SMC2, SMC3, SMC4, SMC6, SMPD4, SND1, SNRPB, SNRPD3, SNTB2, SNX1, SNX2, SNX27, SNX4, SNX6, SOAT1, SOWAHC, SPATS2L, SPCS2, SPECC1L, SPICE1, SPINT1, SPTAN1, SPTBN2, SPTLC1, SPTLC2, SQLE, SQOR, SQSTM1, SRBD1, SRC, SRP68, SRP72, SRPRA, SRRM2, SRRT, SRSF1, SRSF3, SRSF6, SRSF7, SSB, SSBP1, SSR1, SSR4, ST14, STAM, STARD13, STAT1, STAT3, STAT6, STC1, STEAP1, STEAP3, STIP1, STOM, STRA6, STRAP, STRIP1, STT3A, STT3B, STXBP2, SUCLA2, SUCLG1, SUCLG2, SULT1A1, SURF4, SUSD2, SVIL, SYNCRIP, SYPL1, TAF15, TAGLN2, TAMM41, TAPT1, TARS2, TAS1R2, TBC1D23, TBCD, TBK1, TBL1Y, TCAF2, TCN2, TCP1, TECR, TES, TF, TFRC, THUMPD3, TIMM44, TIMM50, TJP1, TJP3, TKFC, TKT, TLN1, TLN2, TM7SF2, TM9SF3, TM9SF4, TMBIM1, TMCO1, TMED10, TMED6, TMED9, TMEM120A, TMEM165, TMEM214, TMEM33, TMEM43, TMF1, TMOD3, TMPO, TMPRSS4, TMT1A, TMX1, TNPO1, TNPO2, TNPO3, TNRC6B, TNS1, TNS3, TOMM40, TOMM70, TOR1AIP1, TOR4A, TPBG, TPI1, TPM3, TPM4, TPP1, TPP2, TPR, TPX2, TRAF6, TRAP1, TRAPPC11, TRAPPC8, TRIM25, TRIM28, TRIOBP, TRIP12, TRIP13, TRMT1L, TRMT2A, TRPV1, TRPV4, TSG101, TSLIG3A, TSLIG3B, TSPAN14, TSPAN8, TSPAN9, TTI1, TTLL12, TUBA1A, TUBA1B, TUBA1C, TUBA4A, TUBB, TUBB2A, TUBB2B, TUBB4B, TUBB6, TUBGCP3, TUFM, TWF1, TXN, TXNDC5, TXNIP, TYRO3, U2AF2, UBA1, UBA2, UBA3, UBA6, UBAP2L, UBE2L3, UBE2O, UBE2Q1, UBE2Z, UBE3A, UBE4B, UBR1, UBR4, UBR5, UBTF, UBXN4, UCHL5, UFL1, UGDH, UGGT1, UGP2, UMPS, UNC45A, UPF1, UPK1B, UPK3BL2, UQCRC1, UQCRC2, UQCRQ, USO1, USP10, USP14, USP24, USP4, USP47, USP5, USP7, UTRN, VAC14, VAPA, VAPB, VARS1, VARS2, VASN, VAT1, VCAN, VCL, VCP, VDAC1, VDAC2, VDAC3, VGF, VIM, VMP1, VPS13C, VPS18, VPS26A, VPS26C, VPS29, VPS35, VPS35L, VPS4B, VPS51, WARS1, WASHC4, WASHC5, WDR1, WDR11, WDR26, WDR5, WDR59, WDR77, WDR90, WNK1, WWP2, XPO1, XPO5, XPO7, XPOT, XPR1, XRCC5, XRN2, YARS2, YBX3, YIPF5, YLPM1, YTHDF3, YWHAB, YWHAG, YWHAH, YWHAQ, YWHAZ, YY2, ZC3H15, ZC3H7A, ZC3HAV1, ZFP36L1, ZFPL1, ZMPSTE24, ZNF787, ZW10, ZWILCH

Column: pnas.201821076.nxml--Gene_identification
Caption: proteins identified by global proteomics showed distinct groups at the apical and basolateral membranes (**Table 1**)  Apical and basolateral distribution of surface proteins in MDCKBCAMPLXNA1PLXNB1SEMA4DITGA6ITGB1ITGAVITGA2IGF1RICAM1PIEZO1TMCO1CLIC1SLC9A1ANO6LRRC8ATMEM2PPA1CNPPCYOX1ENDOD1LBRCDH16ENTPD3PON2TRIM25LSRSTAT3PTPRMPTPRFCAPN2TMPRSS4ADAM17ADAM10ST14CpmENPEPXPR1CELSR2ADGRG1FZD6GPRC5AABCE1ABCF1SLC35A1SLC44A2SLC39A10SLC4A2ATP1B1ATP1A1SCARB1ATP1B3HEPHPIGRTFRCFOLR2CEACAM1EPHB4EPHA1ERBB2EGFRMETEFNB1PODXL
Genes (63): ABCE1, ABCF1, ADAM10, ADAM17, ADGRG1, ANO6, ATP1A1, ATP1B1, ATP1B3, BCAM, CAPN2, CDH16, CEACAM1, CELSR2, CEMIP2, CLIC1, CNP, EFNB1, EGFR, ENDOD1, ENPEP, ENTPD3, EPHA1, EPHB4, ERBB2, FOLR2, FZD6, GPRC5A, HEPH, ICAM1, IGF1R, ITGA2, ITGA6, ITGAV, ITGB1, LBR, LRRC8A, LSR, MET, PCYOX1, PIEZO1, PIGR, PLXNA1, PLXNB1, PODXL, PON2, PPA1, PTPRF, PTPRM, SCARB1, SEMA4D, SLC35A1, SLC39A10, SLC44A2, SLC4A2, SLC9A1, ST14, STAT3, TFRC, TMCO1, TMPRSS4, TRIM25, XPR1
